Paper: PMC10599748 (part 2 of 2)
Source: Rummagene, which extracts columns of genes from supplementary tables. Genes are given as human symbols even where the study used another organism, and not in the table's order.

Column: aging-15-205081-s009.xlsx-Supplementary_Table_9-Unnamed_7
Caption: set of 23 mitochondria-associated cellular component genes; 1576 genes were identified as mitochondria-associated genes (**Supplementary Table 9**)
Genes (45): AGK SLC25A19 UQCC3 COX18 MICOS13 COX16 SFXN1 DNAJC11 L2HGDH TMEM11 MTLN MCUR1 MT-CYB COA1 MCUB ETFDH COQ2 APOOL MICOS10 OXA1L AFG3L2 MPC2 SCO1 TMEM177 PPOX TIMM23 IMMT PISD SMDT1 TIMM23B APOO SPG7 COX11 PET100 COA3 TIMM17B MPC1 CHCHD10 MPC1L SLC25A3 MCU CHCHD6 TIMM17A CHCHD3 SCO2

Column: aging-15-205081-s009.xlsx-Supplementary_Table_9-Unnamed_8
Caption: set of 23 mitochondria-associated cellular component genes; 1576 genes were identified as mitochondria-associated genes (**Supplementary Table 9**)
Genes (74): ABCB6 RHOT2 MPC1L MPC1 SCO2 SLC25A4 FIS1 SLC8B1 APOO MCUR1 PET100 IMMT L2HGDH COX18 TOMM20L TMEM11 SMDT1 APOOL ETFDH TOMM40 CPT1A RHOT1 PISD MICOS10 TIMM23 AGK SPG7 MUL1 CHCHD3 SFXN1 TMEM70 FUNDC1 BID TOMM20 PPOX COA3 ARMCX3 TIMM17A SCO1 COA1 FUNDC2 DMPK MPC2 MFN1 TMEM177 COX16 COX11 SLC25A3 COQ2 GDAP1 ABCB10 TIMM17B CHCHD10 MICOS13 PINK1 CHCHD6 CNR1 MT-CYB AFG3L2 DNAJC11 SLC25A19 MFF OXA1L UQCC3 MICU1 TIMM23B MCU BAK1 SYNJ2BP MTLN MGARP MFN2 MCUB BNIP3

Column: aging-15-205081-s009.xlsx-Supplementary_Table_9-Unnamed_9
Caption: set of 23 mitochondria-associated cellular component genes; 1576 genes were identified as mitochondria-associated genes (**Supplementary Table 9**)
Genes (726): CRAT COX10 RHOT1 SH3GLB1 ANXA1 MRPL30 PI4KB MT-ND4 TMEM65 ATP5PD NIPSNAP2 LETMD1 DMPK TOMM40 MT-ATP6 MTX2 NME2 BAK1 TIMM13 GRPEL1 MRPL44 COQ8A LYN STARD13 SLC25A45 MIMS2 MRPS22 GPD2 MT-CYB SLC25A40 COX6A2 NDUFS4 MRPS7 MTX3 PISD LDHD HIGD1A SURF1 ASPNAT MPV17 MT-ND3 FIS1 ACAD11 UQCRC1 NDUFAF3 OXA1L MAPK8IP1 NDUFAF5 MRPL43 TIMM10B ABCB7 COQ10A CIDEA PARL PRODH2 TIMM10 CHCHD3 TMEM70 NDUFA13 ARMCX1 SLC25A12 MFN2 TRAK1 DHODH ACSL3 COX14 RPS3 CEBPZOS MRPS21 ARMCX3 SDHD CHCHD2 SLC11A2 COX7B2 RNF144B MLXIP MGARP MT-ND1 MRPL52 COX4I1 PPP2R2B ACSL4 IKBKE TIMM23 NDUFV3 HK1 SLC25A10 OTC SLC25A33 UQCR10 COX7A2L EPHA4 FATE1 COA4 NDUFB5 TMEM14C CHDH COASY GNPAT TIMM17B MTHFD2L MRPL4 NDUFAF1 MICU3 TMEM14A MRPL16 SLC25A23 MRPL48 CHCHD7 MCL1 MCU MRPS27 HAX1 NDUFA8 UQCC2 NDUFB11 SLC25A37 REEP1 FLVCR1 MTERF3 ARMCX2 GPER1 SLC25A13 SLC25A31 MRPS12 SNCA YME1L1 NDUFS2 SDHAF3 TIMM50 LETM2 BCL2 WDR93 CPT1B SLC25A29 ATP5MGL GOT2 AGK IMMP2L TMEM135 FBXL4 SFXN2 COX7B SLC25A26 ABCB10 CAPN2 UQCRQ ACADM MSTO1 STAT3 SLC25A42 BNIP3 MFF AKAP1 UQCR11 SLC25A35 AFG3L2 SLC25A52 DNM1L SLC25A24 DUSP18 MT-ND4L EFHD1 SOX10 CALM3 ASS1 MTLN MPC1 DNAJC30 MRPL53 ATP5ME PNPLA7 SLC25A41 TOMM20L PRELID3A MIGA2 SLC25A27 BNIP3L AMBRA1 COX11 SLC25A53 RAF1 MAOA COX20 MRPL22 ATP5MC3 HSPD1 MRPL38 FGR NDUFC1 ATP5F1B SNPH MRPL57 NDUFC2 PLN UQCC3 UQCRH ATF2 LGALS3 DMAC2 PRODH COQ9 SCO1 PRELID2 SLC25A3 NDUFB6 NDUFB4 PGS1 PLEKHN1 MIEF1 NDUFA5 CPS1 HSD3B1 DNAJC19 TMBIM6 UQCRC2 SLC27A1 NDUFB3 SDHAF4 FDXR TOMM70 SLC27A3 UCP3 ATP5F1D MRPL2 ARL2BP SIRT4 SQOR ENDOG VDAC1 COX6C VPS13C NDUFAF6 PAM16 PANK2 CYP27A1 COX8C MT3 PRELID1 BCL2L10 DNAJC15 VDAC2 PSEN1 MRPS16 ALAS2 APOO CHCHD4 SPG7 PRKCA MT-ND5 SLC25A43 SLC25A21 SPNS1 THEM4 CAT MRPL15 COA1 MRPL18 BAD MRPL40 PEMT BDH1 MRPL45 MRPS5 NDUFA1 LPIN1 NDUFB9 SLC25A16 MFN1 SLC25A44 GOLPH3 ATP5MF CARD19 AK2 BLOC1S1 ATP23 ATXN3L NDUFS1 SFXN4 QTRT2 COA6 HCCS COX6B2 COXFA4L3 CYB5B HSD17B8 TOMM20 ROMO1 COX8A UQCC1 MTCH1 TTC19 VAT1 RDH13 ARL2 BCL2A1 MT-CO3 SARM1 GFER NDUFB7 MRPS30 COX6B1 MAVS UCP1 MRPS33 SLC9B2 MX2 MIEF2 MRPL36 MRPS9 NGRN NDUFS8 UBB KMO UQCRB UQCRFS1 MTFP1 FZD9 COQ2 ETFDH RNF5 BAX NDUFA7 MRPL51 MRPL54 ATP5PO CYP11B2 UBIAD1 TOMM6 CALM1 ATP5MC2 LETM1 MRPL41 CPOX MRPS18A SDHC MRPS2 ATP5PF HTRA2 ATCAY RMDN3 RTN4IP1 COX7A1 TIMM23B HADHB PPOX ABCF2 IFI27L2 MRPS25 DAO MRPL28 MRPL46 HSD3B2 NDUFS5 OGDH PMPCB CEP89 PNPT1 TIMM8B MRPL14 IFI6 NOA1 NDUFA9 DMAC1 NDUFB1 MUL1 GATM SYNJ2BP MRPL12 MRPL49 SRC SCO2 NME1 TIMM44 PTCD3 MRPS18C VAMP1 SFXN1 DHFR2 COQ7 DUSP21 CKMT2 NDUFC2-KCTD14 MRPS11 BRI3BP MRPL27 COX16 PLSCR3 MRPS35 BCS1L SMCP MRPS18B VRK2 RNF185 MRPL50 BIK CNR1 NDUFB2 L2HGDH TIMM9 NDUFV2 MICOS13 GK2 PPP1CC TXNIP SLC25A39 MICOS10 NDUFAF4 MRPS26 MT-CO1 PGR USP30 MRPL34 CHCHD5 MRPS23 NDUFAB1 NDUFB8 BOK MRPS34 SLC25A25 NDUFAF2 MRPL32 QTRT1 COX15 CYP2E1 CHCHD1 TIMM22 MRPS31 SLC25A30 MRPS6 MRPL24 PLA2G4A MT-ND2 MRPL20 DNAJC11 COX7C GUF1 GRPEL2 MRS2 CPT1C PTPMT1 ECSIT SLC25A20 COX5A NDUFV1 ARMCX6 MPV17L2 MPC2 MT-CO2 ACADVL NDUFA11 PEBP1 NDUFA6 SLC25A36 MICU2 CYP11B1 COXFA4L2 ATAD3A TMEM177 FUNDC2 PGAM5 ARG1 GHITM KGD4 SFXN5 MYO19 FOXRED1 MTCH2 CMC4 GCAT PINK1 RHOT2 SLC25A18 SPART MAIP1 AGPAT5 MRPL39 MRPL11 CKMT1A MTX1 NNT ATP5MC1 CASP8 WASF1 RPS6KB1 SLC25A46 DIABLO CABS1 MCUR1 ABCB6 AIFM3 TRAP1 GDAP1 CPT2 MRPL23 UQCRHL BECN1 CISD1 MOAP1 TIMM8A NME4 MTG2 MRPL58 PDE2A ADAP2 TMEM126A TMEM126B DDX3X SLC8A3 CPT1A BID ABCB8 COX19 TOMM40L PMAIP1 NDUFA3 PET100 REXO2 SPATA18 SPATA19 AGPAT4 SLC25A51 SLC8B1 TOMM22 PPP1R15A UBA52 LYRM7 CLU MT-ATP8 SLC25A5 FPGS ULK1 MRPL1 HADHA COXFA4 ACADL TRIAP1 BCL2L2 NDUFS6 UBC ABCG2 COX7A2 FUNDC1 RAB11FIP5 ANKZF1 SDHB TOMM5 MTOR SLC25A15 IMMP1L TIMM29 AFG1L MRPL10 CYP11A1 ACSL5 RPS27A SLC25A11 SFXN3 MRPL3 TAMM41 MGST1 ATXN3 COQ4 GPAT2 CHCHD6 MIGA1 ACSL1 FOXO3 C19orf12 GIMAP5 SLC25A4 AURKAIP1 MRPL55 CNP MRPL21 DTYMK CDS2 SMIM20 OPA1 BNIP1 PRELID3B MRPS10 LRRK2 PHB1 GPAM PLD6 MX1 SNN COQ3 MRPL42 TOMM7 TIMM21 RCC1L NDUFA2 PHB2 STING1 BMF NLRX1 APOOL SLC25A14 MRPS17 TIMM17A ABCD1 COX6A1 MRPL13 MRPL33 SLC25A48 STOML2 TMEM11 AIFM2 MICU1 PMPCA ATP5MG CYP27B1 COQ6 TYMS ATP5F1A STMP1 COQ5 NLN CYCS TIMMDC1 CYP1A1 BCL2L13 RSAD2 RAB32 ATP5F1C MTG1 MAOB MRPL19 ATP5PB CYB5A SLC25A47 SHMT2 PPIF MRPS14 EXOG PLA2G4B CHCHD10 ATPSCKMT ATP5MJ NDUFS3 CIAPIN1 BCL2L1 MRPL37 STARD7 HK2 MPC1L SDHA IFI27 ATP5F1E SAMM50 COX5B TOMM34 OMA1 CYP24A1 NRGN UCP2 MRPL17 SLC44A1 SLC25A1 MRPL35 SLC25A38 BCL2L11 CCDC90B ALDH18A1 CLPX COA3 MRPS28 MCUB SOD1 CYC1 ACSL6 CISD2 COQ8B SLC25A6 CKMT1B ACAD9 COX17 CRLS1 SLC25A19 STAR COQ10B FKBP8 SUOX TIGAR ATP5MK SLC25A22 ACACB NDUFS7 VDAC3 NDUFA12 MYOC PARK7 MRPL9 ERAL1 CYB5R3 COA7 SLC25A34 FECH AIFM1 MRPS24 IMMT TRIM14 MRPL47 MRPS15 TSPO MT-ND6 ATAD3B SMDT1 COX18 HIGD2A SLC25A2 BPHL SLC25A32 OGT GRAMD4 DAP3 NDUFA10 NDUFB10 SIRT5 GK SLC25A28 DMAC2L COX4I2 SORD

Column: aging-15-205081-s009.xlsx-Supplementary_Table_9-Unnamed_10
Caption: set of 23 mitochondria-associated cellular component genes; 1576 genes were identified as mitochondria-associated genes (**Supplementary Table 9**)
Genes (262): TIMM23 NDUFS8 MICOS13 AFG3L2 COXFA4 NDUFA10 MRPL17 NDUFS2 MRPS18A MT-ATP6 NDUFA3 MRPL3 MT-ND3 TOMM7 MRPL35 MRPS33 BAX MRPL51 MRPL48 PPIF DMAC2 MRPL23 MT-ATP8 IMMT MCCC1 CHCHD10 MRPS14 MT-CO1 GRPEL1 SNCA MICU2 SPG7 SDHAF4 MRPL42 MRPL34 MRPS34 ATP5MC2 MRPL43 ATP5F1B MRPL38 MRPS22 UQCRFS1 DMAC1 COX4I2 MRPL58 MRPL27 ATP5ME TIMM50 PARK7 NDUFA9 COX4I1 UQCRH TIMM8B MTX3 NSUN4 MRPL21 MRPL20 TOMM40L DBT UQCRB ATP5MJ UQCRC1 NDUFB8 MRPL30 MT-ND2 APOOL MRPL37 ROMO1 MRPL39 POLRMT MRPL14 COXFA4L2 SDHC MRPS18C MRPS35 ATP5MC1 MT-ND4L MRPL46 NDUFA11 NDUFA6 MRPL18 MALSU1 CLPX NDUFV1 NDUFS6 TRMT10C WDR93 TIMM10B MRPL57 BCKDHB TIMM23B IMMP2L MRPL9 ANKZF1 MRPS7 PDK2 MRPL12 MCU MRPL15 MTG2 NDUFB11 MFN1 MTG1 TIMM17A MRPL19 MT-ND4 MICU1 ATP5F1A COX5A MRPL13 UQCC3 COXFA4L3 NDUFV3 NDUFA5 NDUFV2 MRPS11 MRPS18B SUCLG2 SDHD MRPL24 COX6A1 TIMM29 FOXRED1 APOO NDUFB6 NDUFB1 MTX2 DNAJC11 PNPT1 VDAC1 MRPS10 GRPEL2 MCCC2 PRORP MT-CYB ATP5MK DAP3 MRPL28 NDUFA13 TIMM22 MRPL55 ATP5PB KGD4 NDUFA12 MRPL40 TOMM20 TIMM21 MRPS9 DNAJC15 MRPL11 MTX1 TOMM6 ATP5PO NDUFB7 MRPS2 MRPL49 BCKDK COX6A2 NDUFS5 TIMM10 MRPL54 MRPS28 MPV17L2 SUPV3L1 MTERF4 UQCRHL DNAJC19 MRPS24 ATP5F1C MRPL45 NDUFB2 BCS1L HSD17B10 MRPS15 ATP5PD MRPL4 MRPS21 MTRFR MRPL36 POLG MRPL44 CHCHD6 CYC1 MRPL52 TIMM13 NDUFB4 MT-ND5 NDUFA8 MRPL22 DNA2 MRPS5 MRPL16 MRPS6 NDUFB9 CHCHD1 SLC25A6 TOMM70 UQCR10 MT-ND1 SDHB NSUN3 AGK DLAT SMDT1 MICOS10 TIMM17B MRPS12 MRPS26 ATP5F1D MRPS27 PMPCA MRPL50 ATP5MC3 HADHA MRPL32 NDUFS7 MRPL53 ATP5MF TOMM20L PINK1 NDUFB3 MRPS30 UQCRQ NDUFC2-KCTD14 ATP5F1E NDUFC1 MCUB PMPCB NDUFA2 NDUFS3 UQCRC2 ATP5MGL TIMM9 TOMM5 TOMM22 BCKDHA SAMM50 NDUFS4 MRPL10 MRPL2 SDHA CHCHD3 MRPL41 MRPL47 NDUFAF1 PAM16 TOMM40 IMMP1L NDUFS1 MRPL33 NDUFA1 NDUFC2 ATP5MG NDUFB10 PDK1 MRPS16 ATP5PF NDUFAB1 NDUFA7 MRPS17 MRPS31 NDUFB5

Column: aging-15-205081-s009.xlsx-Supplementary_Table_9-Unnamed_11
Caption: set of 23 mitochondria-associated cellular component genes; 1576 genes were identified as mitochondria-associated genes (**Supplementary Table 9**)
Genes (11): ATP5PB ATP5MGL ATP5MF ATP5MG ATP5MC2 ATP5PD ATP5MC3 MT-ATP8 ATP5PF ATP5MC1 ATP5ME

Column: aging-15-205081-s009.xlsx-Supplementary_Table_9-Unnamed_12
Caption: set of 23 mitochondria-associated cellular component genes; 1576 genes were identified as mitochondria-associated genes (**Supplementary Table 9**)
Genes (10): TOMM40 TOMM5 TOMM20 TOMM20L TOMM6 TOMM70 TOMM7 TOMM40L TOMM22 PINK1

Column: aging-15-205081-s009.xlsx-Supplementary_Table_9-Unnamed_13
Caption: set of 23 mitochondria-associated cellular component genes; 1576 genes were identified as mitochondria-associated genes (**Supplementary Table 9**)
Genes (14): PAM16 ROMO1 TIMM23B DNAJC15 TIMM17B SLC25A6 TIMM10 TIMM17A GRPEL1 DNAJC19 TIMM50 TIMM23 TIMM21 GRPEL2

Column: aging-15-205081-s009.xlsx-Supplementary_Table_9-Unnamed_14
Caption: set of 23 mitochondria-associated cellular component genes; 1576 genes were identified as mitochondria-associated genes (**Supplementary Table 9**)
Genes (52): NDUFB8 NDUFS8 NDUFV1 NDUFS2 FOXRED1 PARK7 NDUFC2-KCTD14 NDUFB2 NDUFAB1 DMAC1 NDUFA9 NDUFA2 NDUFV2 MT-ND2 COXFA4 MT-ND4 NDUFA7 NDUFA10 SNCA NDUFA6 NDUFA5 NDUFA8 NDUFA13 NDUFA1 NDUFS3 NDUFV3 NDUFC1 NDUFS4 MT-ND1 NDUFB3 MT-ND4L NDUFB11 NDUFB6 NDUFA3 NDUFS6 NDUFS7 NDUFB1 NDUFA12 NDUFB10 DMAC2 MT-ND5 MT-ND3 NDUFB5 NDUFS1 NDUFAF1 NDUFB9 WDR93 NDUFS5 NDUFC2 NDUFB7 NDUFA11 NDUFB4

Column: aging-15-205081-s009.xlsx-Supplementary_Table_9-Unnamed_15
Caption: set of 23 mitochondria-associated cellular component genes; 1576 genes were identified as mitochondria-associated genes (**Supplementary Table 9**)
Genes (11): COX4I2 COXFA4 UQCRFS1 COX6A1 COX4I1 COXFA4L3 COX5A UQCRC2 COX6A2 COXFA4L2 MT-CO1

Column: aging-15-205081-s009.xlsx-Supplementary_Table_9-Unnamed_16
Caption: set of 23 mitochondria-associated cellular component genes; 1576 genes were identified as mitochondria-associated genes (**Supplementary Table 9**)
Genes (5): KGD4 BCKDHB BCKDK DBT BCKDHA

Column: aging-15-205081-s009.xlsx-Supplementary_Table_9-Unnamed_17
Caption: set of 23 mitochondria-associated cellular component genes; 1576 genes were identified as mitochondria-associated genes (**Supplementary Table 9**)
Genes (6): ATPSCKMT LYN COX6B2 SLC8B1 STAR OPA1

Column: aging-15-205081-s009.xlsx-Supplementary_Table_9-Unnamed_18
Caption: set of 23 mitochondria-associated cellular component genes; 1576 genes were identified as mitochondria-associated genes (**Supplementary Table 9**)
Genes (6): BCKDK BCKDHB DBT SUCLG2 KGD4 BCKDHA

Column: aging-15-205081-s009.xlsx-Supplementary_Table_9-Unnamed_19
Caption: set of 23 mitochondria-associated cellular component genes; 1576 genes were identified as mitochondria-associated genes (**Supplementary Table 9**)
Genes (14): COQ4 COQ8B COQ5 ATP23 OPA1 COQ3 TAMM41 COQ7 NOA1 COQ8A NDUFAF5 COQ6 PAM16 DUSP21

Column: aging-15-205081-s009.xlsx-Supplementary_Table_9-Unnamed_20
Caption: set of 23 mitochondria-associated cellular component genes; 1576 genes were identified as mitochondria-associated genes (**Supplementary Table 9**)
Genes (5): TIMM10B TIMM10 TIMM8B TIMM9 TIMM13

Column: aging-15-205081-s009.xlsx-Supplementary_Table_9-Unnamed_21
Caption: set of 23 mitochondria-associated cellular component genes; 1576 genes were identified as mitochondria-associated genes (**Supplementary Table 9**)
Genes (5): TIMM10B TIMM29 TIMM10 AGK TIMM22

Column: aging-15-205081-s009.xlsx-Supplementary_Table_9-Unnamed_22
Caption: set of 23 mitochondria-associated cellular component genes; 1576 genes were identified as mitochondria-associated genes (**Supplementary Table 9**)
Genes (13): TOMM20 RAB32 CANX PDZD8 SERAC1 FATE1 ACSL4 ZFYVE1 ATG5 STX17 RAB38 ATG14 MBOAT7

Column: aging-15-205081-s006.xlsx-Supplementary_Table_6-Supplementary_Table_6_Differentially_expressed_genes_in_C3_group
Caption: and |log2FC| > 1. This analysis culminated in the identification of 224, 443, and 22**6**
Genes (227): DKK1 CEACAM7 MMP10 PLOD2 CAV1 SPRR2B TMED7 COL6A1 POPDC3 FDCSP BICDL2 ERVMER34-1 SPRR2F FBN1 INHBB PFN2 GPR15LG CALD1 CCND1 TMPRSS11E SPINK7 CLCA4 SCNN1B SLC39A14 VEGFC EGFR COL1A1 COL6A3 CDH13 TSPAN18 LCN2 KRT4 KDELR3 CEACAM5 CDH11 SULF2 CCNA1 CSTA LAMC1 LOXL2 S100A8 PRSS23 PDGFC KLK12 STC2 PTHLH TMPRSS11A LAMA3 MSRB3 SLITRK6 DSG2 EFNB2 MICAL2 SPRR2D TGM1 AREG NCCRP1 P4HA1 IGLL5 PDZK1IP1 ADAM12 CD79A MMP7 APCDD1L MZB1 TGM2 EPHX3 PHLDB2 SULF1 CYSRT1 LAMC2 SLC7A8 FKBP10 COL10A1 PRAME SDC2 MYBPH PEG10 SLPI DPYSL3 FERMT2 S100A9 PCP4L1 SERPINE1 AMIGO2 PCDHGC3 SPP1 TFPI2 KRT78 STC1 FN1 CLIC3 THBS1 SFRP2 RAI14 SERPINH1 GOLIM4 GGT6 TMEM158 F3 CALML5 COL4A6 FAP FST CNFN LAMB3 CXCL17 MAL TENM2 SPRR3 MFAP2 TIMP3 MMP13 RHCG NID2 FUT6 DES ADAMTS15 PXDN EVA1A COL3A1 LYNX1 KIRREL1 BSPRY MUC21 COL11A1 LRP12 IL36A FSTL1 DACT1 SPOCK1 MMP1 FAM3D ANO1 SPINK5 S100P INHBA DKK3 NID1 EDIL3 COL4A2 MAP1B B4GALNT1 SPARC PRSS27 KRT13 SGCE COL1A2 CDK6 TNFAIP6 SEMA3C SRPX ARSJ MFAP5 S100A7 HTRA3 VCAN MAB21L4 TMPRSS11D CHGB TNC COL5A1 DEFB4A KRT24 CRNN SPRR2A PDPN BCAT1 IGF2BP2 MSC DEFB1 TGM3 BGN FOXC2 GDPD3 TPM1 GPR176 S100A12 LYPD2 SPRR1A CSPG4 POSTN GPC4 JCHAIN CRCT1 COL5A2 SLURP1 TENM3 ULBP3 COL4A1 ACTA1 CAMK2N1 ACTC1 SFRP4 PLAU CTHRC1 PMEPA1 MYH10 MXRA5 FBN2 COL12A1 ITGB1 THBS2 HMGA2 MMP11 SPRR2E FAM25A CERCAM CLMP WFDC12 MMP2 COL8A1 SBSN ADAMTS12 TGFBI ITGA5 NT5E HEYL ACTN1 AEBP1 SERPINE2 SHISA2 A2ML1 HAS2 F2RL1 TMPRSS11B SULT2B1

Column: aging-15-205081-s005.xlsx-Supplementary_Table_5-Supplementary_Table_5_Differentially_expressed_genes_in_C2_group
Genes (443): EREG KLF7 CPA4 PLXDC2 MIOX FILIP1L FABP4 COL6A3 IGFL3 ZNF469 PRR9 TBC1D14 ABCA12 CDH13 HSPB7 PCDHGC5 CEL KRT19 NPW MME MYOT BRME1 KREMEN2 SPRR2B DCBLD1 AMIGO2 GTF2I KRT16 SLN GASK1B NTS ITGA11 COL4A6 DSG1 SLC7A1 IVL ANKRD1 POSTN MYL11 SIGIRR DIO2 NPPC SMC1B GALNT6 SACK1A SPOCK1 NRAP ACTC1 LCE3A FAP DACT1 HSPA12A CASP14 SPRR2G VCAN BCAT1 ISYNA1 CHRNA1 PNLIPRP3 CYP26B1 FBN2 ITGA6 ATP10D MYH7 GJB6 NMU SORCS2 PXDN MAN1A1 FIBIN F2R AKR1B10 TNC CLMP GSDMA GPR15LG CRISPLD2 POPDC3 IGF2 ADAM12 ULBP3 ENAH PGLYRP3 PPP2R2C PMEPA1 MYO5A IL1R1 PDPN ENTPD7 XIRP1 COL5A3 TSHZ3 KLK7 HSPG2 SDR9C7 CSRP3 PDGFC TIMP2 FBLIM1 LCE1F M1AP COL3A1 FOXA1 KRT6C EFNB2 SLC7A5 MYOF DYSF RNASE7 COL17A1 SPRR2E KLK8 CAP2 FBN1 SYCE2 PLAC8 COL1A1 KCNJ15 TLX3 MACF1 MMP2 GJA1 LTBP2 CAV1 SLC24A3 EDIL3 ZNF541 KANK4 DMRTA2 MYOG DMKN PYGL USP34 RIBC2 FNDC1 EGFR WNK1 MEI1 RHPN1 TIMP3 CDH11 KRT1 LMOD2 CHGB VCL ARSJ DSG3 SYNC HTR7 MYL1 COL15A1 KHK LTBP1 APCDD1L PDGFRB ASAP2 ALDH3A1 WFDC12 ADAMTS2 PAFAH1B3 TENM3 LAMC2 MMP10 FAM3B MGLL MMP1 SBSN LCE3D MSX2 MSLN SLC7A8 LAMA2 AHNAK SIRPA TNFAIP6 MAGEA4 THBS1 COL5A2 DYNC2I2 SHISAL1 SYT7 SPON1 FSTL1 COL11A1 ADGRA2 F2RL1 DHDH DAB2 SLC6A11 TGFBR2 PRSS23 LPAR3 NEFL CPEB4 LOXL2 EPHX3 LCE3E SFRP4 TGFBI CCNA1 MXD3 ADAMTS15 KLK6 GPR143 MYH10 NOCT CLDN3 CHST11 NEB HSPB3 HEG1 LAMA3 ETS1 SLC7A11 GREM1 TNS3 CDSN DKK3 SNCG WNT7A NFAT5 STAG3 ZBED6 COL1A2 COL4A1 MYH1 MYF6 SEMA3C KLK10 AREG TSPAN1 MAFB ACTN2 MT-ND4L AEBP1 ADAM17 KLK5 AKAP12 DSP MFAP3 SPRR1B NOXA1 FLRT3 NT5E FHL1 RHBDL1 MYO1B TENM2 TMEM45A ZNF770 TCP11 COL10A1 MCRIP2 SERPINE2 BCL9L NRIP1 THBD NIPAL1 FLRT2 SFRP2 C8G CDKN2A COL8A1 INHBA ZFR2 MSC PTHLH NIPAL4 NPM2 ANKRD65 DES F3 GCHFR EML1 THBS2 IRS1 DSC2 CAMK2N1 FERMT1 MYH2 KRT7 HEPHL1 BEX2 ITGA5 SEC24C CKM SAMD9 KRTCAP3 RPS4Y1 PGLYRP4 ITGB1 BNC1 CDA NAV1 SMIM22 DYNC1LI2 SYCP2 ACTN1 THBS4 NID1 CDK6 NUPR1 THSD1 CMKLR2 MSRB3 IGFL2 S100A7A NPR2 MYBPC2 HIF1A DCN MYL2 KRTDAP PAQR5 CRIM1 FLNC MN1 ANTXR2 EDNRA MYOM3 SLC16A2 PCDHGC3 CNGB1 ITPRID2 CRCT1 SULF1 SLITRK6 TAF7L SPARC PI3 SYNE4 NEFH TJP3 FDCSP ANO1 CWH43 UBXN11 MSMB TRIO ADCY7 KLHL41 KRT10 SFRP1 TSTD1 EVC MXRA5 SERPINE1 CASQ2 LIPK TMSB15A MFAP5 LATS2 KIRREL1 PRRG1 IGFL1 CA2 SYNGR3 SULF2 MYBPH PHYHD1 KRT14 PLA2G4E FAT1 VGLL3 KPRP BASP1 NEFM TNNI1 CLDN7 CAVIN4 CALML5 KRT8 COL12A1 KRT75 CA12 MMP3 KRT6B TGFB2 TNFRSF18 CENPM TMED7 NID2 TCEA3 SPRR4 ACTA1 SMPX GPC6 ADAMTS12 MET SACK1B VEGFC LIMA1 LRRC15 AHNAK2 MSN SHANK2 FZD10 E2F1 BGN CLCA2 STEAP4 ARSI FN1 SRPX HOXC13 GJB2 PCDH7 S100A7 GPR68 MMP13 TLL1 MALL WFDC2 LAMA4 MRC1 GLT8D2 COL4A2 MZB1 SERPINB3 CDKN2C SLC22A3 SLC10A6 PCP2 CSPG4 GOLGA7B LUM DSC1 SERPINB4 F2RL2 MISP3 MBOAT2 CALD1 COL6A1 MICAL2 FOXJ1 YBX2 COL5A1 KRT6A F13A1 PODXL2 ARHGAP4 INHBB EPGN

Column: aging-15-205081-s004.xlsx-Supplementary_Table_4-Supplementary_Table_4_Differentially_expressed_genes_in_C1_group
Caption: C1, C2, and C3, respectively, aggregating to an ultimate count of 662 unique genes (**Supplementary Tables 4**)
Genes (223): GPX2 S100A7A SBSN SACK1C NIPAL4 ASPRV1 HEY1 PRSS27 PDZK1IP1 DSC2 KRT1 HOPX KRT16 LCE1A CRNN SDR9C7 SLC39A2 CMBL KRT8 PADI3 RCOR2 SPRR2A KLK6 S100A7 HMGA2 DSC1 LIPK CLCA4 PLA2G3 PPL PRSS21 LYPD3 AURKB GPC3 ACER1 ANKRD35 CDSN LCE3C FLG ZNF185 FKBP10 SPINK7 SLURP1 STEAP4 PLA2G4D SPRR1B PGLYRP3 WFDC12 LCE2A SPRR3 GRHL3 GDPD3 DUSP9 LCE3E TGM5 MUC15 CLIC3 KLK11 WFDC2 SLC6A14 CA9 KLK10 AQP3 KRT4 CEACAM6 TMPRSS11D KRT6B LCE2C LYPD2 KRT19 CAPNS2 CLDN17 DSG1 MELTF PRR9 CWH43 ALDH3B2 ZNF750 SULT2B1 FAM241B SPRR2B STC2 BNIPL RDH12 KLK14 RAC3 EPGN TENT5B ENO2 POF1B CALML5 KRT78 KRT13 SPP1 VSIG10L UBE2C SPRR2G CST6 IL36G SIX4 KRT10 KPRP PLA2G4F B4GALNT4 RPL39L KRT6C CYP2C18 SCNN1B DMKN RNF222 CEACAM7 GJB2 PIMREG KRTDAP KLK7 DEFB4A SPRR1A S100A12 FABP5 ISYNA1 ABCA12 FGFBP2 DKK1 CCDC8 IVL LCE2D ANKRD22 SERPINB13 CYP4F22 SPNS2 APOBEC3A LYNX1 SERPINB4 TMPRSS11E CD320 RHCG BICDL2 PYCR1 TMEM45B GPR15LG UCHL1 SPRR4 CASP14 LY6D RPTN BARX1 PNCK THEM5 ALOX12B ENDOU IL36A CNFN HAL NTS MEST LCE2B ATP10B TGM3 PLA2G4E PGLYRP4 AKR1B10 KLK12 LCN2 DEFB1 RFC4 A2ML1 TRIP13 SPINK5 SPINK6 LYPD5 SPRR2F SLC5A1 KRT24 LCE3D CSTA KLK13 TSPAN1 BPIFC GINS2 GJB6 KRT75 MUC21 KLK8 LY6G6C S100A9 KRT18 CYSRT1 CEACAM5 GSDMA SCEL TMED7 SPRR2D KLK5 HEPHL1 MAB21L4 LCE3A CSTB CRCT1 S100A8 PNLIPRP3 IL1RN MAL FAM25A MLF1 VSIG8 C1QTNF12 KRT80 SPRR2E NCCRP1 IL36RN SLPI WFDC5 TMPRSS11F UBE2T RAET1E KRTCAP3 TGM1 PI3 EPCAM SERPINB3 KRT2 NUDT11 BIRC5

Column: aging-15-205081-s008.xlsx-Supplementary_Table_8-Supplementary_Table_8_Results_of_one-way_Cox_analysis_of_differential_genes
Caption: genes, pinpointing 20 genes of profound prognostic significance (P < 0.001) as illustrated in **Supplementary Table 8**
Genes (660): SPON1 DKK1 LAMA3 KREMEN2 UCHL1 COL15A1 PHYHD1 TGM2 NPM2 COL4A1 HTRA3 AQP3 HEPHL1 SHISAL1 EDNRA DEFB4A CEL MYOF POPDC3 FST COL10A1 VSIG10L A2ML1 IL36RN GJA1 ENO2 TNFRSF18 HEY1 S100A9 TMEM45B LTBP1 FBLIM1 AMIGO2 LCE3E PLA2G3 BNC1 EVC MT-ND4L RCOR2 CRNN FN1 SPARC CRISPLD2 MMP7 FHL1 PNLIPRP3 LCE3C RFC4 RNASE7 F2RL2 PLA2G4F SLC7A11 PHLDB2 LATS2 WFDC12 TBC1D14 COL6A1 PLOD2 LMOD2 MSRB3 WFDC2 MYBPC2 SPRR2F LCE3A AEBP1 DCN APCDD1L PDZK1IP1 ADAMTS12 SYNE4 F3 EPGN HSPB7 DHDH CSTA CYP2C18 UBE2C MMP3 MYOM3 ITGA6 KRT14 MMP13 TMEM158 CA2 F13A1 ALOX12B KLK10 KLK13 SPRR2E SMPX CMKLR2 COL1A1 LCE1A SLITRK6 BEX2 ADAM12 ARSJ SCEL LCE2A NPR2 UBE2T KRT6C EML1 C8G S100A7 MICAL2 CLMP MIOX FDCSP CSTB TGM1 CDH13 RHBDL1 STC2 PFN2 FERMT2 SMC1B SPINK5 COL12A1 MGLL FAM241B THBS1 LAMC2 KRT78 FLRT3 SYT7 THBS2 SLC24A3 BCAT1 ADAMTS15 SPRR2D IGFL2 COL1A2 IRS1 PRSS21 TMPRSS11B LTBP2 SEC24C AREG STAG3 MSN ARSI PXDN COL4A6 PI3 LAMC1 NUDT11 E2F1 ANKRD35 DSG2 CASQ2 NAV1 ITGA11 ACTN1 POSTN SBSN MLF1 VCAN SERPINB13 KRT1 PDGFC MSX2 XIRP1 BRME1 TMSB15A S100A7A FAM3B ZFR2 ITGB1 LCN2 KRT80 TRIP13 IL36G LPAR3 MMP1 RAET1E SLC7A8 BASP1 CASP14 MCRIP2 APOBEC3A SULT2B1 IL36A SACK1C ADCY7 BNIPL LRRC15 UBXN11 CDKN2C MN1 MYH10 PPL PAQR5 GREM1 FLG ATP10D MEI1 MAGEA4 DMKN TMPRSS11D PYGL HEYL ANKRD65 GPC4 IL1RN FKBP10 COL6A3 CRCT1 DCBLD1 CYP26B1 TENT5B FNDC1 TLX3 AKR1B10 ADAMTS2 PGLYRP4 MMP11 HSPA12A CAMK2N1 SYCP2 PLA2G4D EFNB2 SLC39A2 TENM2 PCP4L1 TCEA3 KLK12 TLL1 FZD10 COL5A3 PRSS27 GPC6 MAN1A1 WFDC5 PEG10 CTHRC1 CMBL CHRNA1 KLK8 NEFL CEACAM7 SHISA2 COL11A1 HAS2 MET SLC5A1 IGF2BP2 ALDH3B2 COL5A1 LCE1F MISP3 FOXJ1 MYH2 TCP11 COL5A2 CPA4 DSC1 PLA2G4E FUT6 ENTPD7 FILIP1L COL3A1 MYBPH ASAP2 SYNGR3 CSPG4 ISYNA1 MZB1 GOLGA7B COL8A1 CALD1 KRT10 MMP2 ANKRD22 ZNF770 ANO1 IVL NMU LYPD2 NOCT CCNA1 DSG3 SIX4 SPRR3 SPINK6 MEST CNFN KDELR3 SNCG LOXL2 EPHX3 CA9 SERPINB3 SPRR2B SDR9C7 MALL KRT75 TNS3 PIMREG MSLN ZNF185 SDC2 CNGB1 PDPN SPNS2 TMEM45A KRT16 PTHLH SFRP4 SERPINE1 CLIC3 LRP12 TIMP3 EGFR MXD3 RPTN F2R TMED7 GPR143 ACTN2 TGFBR2 DYSF GPR176 HTR7 SLC7A5 FGFBP2 KLK6 KRT4 CDK6 LIPK C1QTNF12 GTF2I CLDN3 F2RL1 RAI14 GOLIM4 COL17A1 B4GALNT1 TGM5 CYSRT1 TSPAN18 CDKN2A GINS2 LCE2D PRAME DKK3 THSD1 SPP1 SULF2 ERVMER34-1 HAL GJB6 SORCS2 MYL2 CALML5 TPM1 ABCA12 SPRR4 SERPINE2 FBN1 BARX1 PCDHGC3 ACTC1 PDGFRB CERCAM CLCA2 ALDH3A1 ZNF541 MSC FERMT1 SLC39A14 ADGRA2 SYNC ACER1 MXRA5 SFRP2 TSTD1 LAMA2 TMPRSS11F THEM5 SLC16A2 CDH11 PGLYRP3 KCNJ15 MUC15 WNK1 AURKB SERPINB4 KLK5 USP34 CD320 WNT7A LYPD5 GCHFR HEG1 KRTDAP M1AP THBD ACTA1 MME SFRP1 ZBED6 TENM3 NIPAL4 NID1 CDSN LAMB3 CEACAM5 PYCR1 DACT1 GRHL3 ASPRV1 HMGA2 LIMA1 RPS4Y1 TNFAIP6 GPR68 SIRPA AHNAK2 KIRREL1 LCE3D NFAT5 YBX2 CWH43 GJB2 SRPX SIGIRR EREG PMEPA1 PPP2R2C RIBC2 CENPM PCP2 SPOCK1 KANK4 MAFB DSC2 CAV1 SYCE2 KRT18 LY6D KHK STC1 VSIG8 EDIL3 KLK11 HSPG2 DYNC2I2 SLC22A3 BGN IL1R1 CEACAM6 GDPD3 VGLL3 KPRP MBOAT2 CCDC8 GALNT6 KRT6B B4GALNT4 DAB2 GGT6 MYH1 MYO5A MUC21 ANTXR2 EVA1A ITGA5 PRSS23 DIO2 SPRR2G KRT19 INHBA SPINK7 BCL9L NTS SULF1 ARHGAP4 NIPAL1 CLDN7 CLCA4 FIBIN CD79A MFAP2 LYPD3 ADAM17 FLRT2 DES P4HA1 GPX2 VEGFC AHNAK RNF222 NCCRP1 ITPRID2 LUM HSPB3 AKAP12 SPRR2A MAB21L4 ENDOU KRT8 CCND1 CST6 DSP TGM3 MFAP5 S100A12 MYF6 TAF7L GSDMA CXCL17 KLF7 ULBP3 PLXDC2 ATP10B HOPX SACK1B TRIO FSTL1 KRT6A S100A8 PLAU LAMA4 POF1B ENAH TSHZ3 CAPNS2 S100P KLK7 SHANK2 PCDH7 STEAP4 MYOG FABP4 CSRP3 CYP4F22 MAP1B JCHAIN CDA TIMP2 NEFH MYL11 NT5E MYL1 TGFB2 BSPRY PNCK PAFAH1B3 NOXA1 CAVIN4 FAM25A DUSP9 LYNX1 SLC6A11 DSG1 NUPR1 BIRC5 INHBB FAP CAP2 SPRR1B FAT1 MELTF SLPI RAC3 RHCG SMIM22 CPEB4 SERPINH1 MFAP3 GLT8D2 PLAC8 NPW LCE2C SCNN1B SEMA3C IGFL3 KLHL41 DYNC1LI2 TSPAN1 MRC1 BPIFC TFPI2 DPYSL3 FOXA1 NEFM SACK1A KRTCAP3 TJP3 IGFL1 CA12 FAM3D KRT24 TNC ZNF750 MYOT KRT7 TMPRSS11E TNNI1 IGF2 LCE2B TMPRSS11A SLC7A1 MSMB RHPN1 PRRG1 TGFBI CRIM1 FBN2 SGCE FOXC2 COL4A2 MYO1B GPR15LG SLC6A14 SAMD9 DEFB1 ANKRD1 SLURP1 NRAP VCL HIF1A SLN MACF1 CKM CHST11 KLK14 GPC3 IGLL5 MYH7 RPL39L EPCAM THBS4 HOXC13 CLDN17 PADI3 DMRTA2 NID2 PRR9 MMP10 RDH12 NPPC SPRR1A ETS1 GASK1B LY6G6C CHGB KRT2 NEB BICDL2 SLC10A6 KRT13 ZNF469 FABP5 NRIP1 MAL PODXL2 FLNC PCDHGC5
